Paper: PMC12549232
Source: Rummagene, which extracts columns of genes from supplementary tables. Genes are given as human symbols even where the study used another organism, and not in the table's order.

Column: fonc-15-1649387.nxml-Table_2-Gene_variant
Genes (11): BRCA2 CDKN2A GNAQ KIT KRAS MAP2K1 NF1 NRAS PIK3CA PTEN TP53

Column: Table1.docx-0-Gene
Genes (130): ADA ANKRD26 ASXL1 ASXL2 ATM ATRX BCL6 BCOR BCORL1 BCR BIRC3 BLM BRAF BRCA1 BRCA2 BRINP3 CALR CARD11 CBLC CDKN2A CEBPA CHEK2 CREBBP CRLF2 CSF1R CSF3R CTCF CUX1 DAXX DDX41 DNM2 DNMT1 DNMT3A EED EGFR ELANE EP300 ETV6 EZH2 FAM47A FAS FBXW7 FLRT2 FLT3 GATA1 GATA2 GJB3 GNAS HNRNPK HRAS IDH1 IDH2 IKZF1 IKZF3 JAK1 JAK2 JAK3 KAT6A KCNA4 KCNK13 KDM6A KDR KIT KLHDC8B KLHL6 KMT2A KRAS LIAT1 LRRC4 LUC7L2 MAP2K1 MLH1 MPL MSH6 MYC MYD88 NBN NF1 NOTCH1 NPAT NPM1 NRAS NSD1 NTRK3 OR13H1 OR8B12 P2RY2 PAX5 PCDHB1 PDGFRA PHF6 PIK3CA PIK3R2 PIM1 PIM2 PIM3 PML PRAMEF2 PRF1 PRPF40B PRPF8 PSMA1 PTEN PTPN11 RAD21 RB1 RELN RUNX1 SAXO2 SETBP1 SF1 SF3A1 SF3B1 SH2B3 SH2D1A SMARCB1 SMC1A SMC3 SRP72 SRSF2 STAG2 STAT3 STXBP2 SUZ12 TAL1 TERT TET2 TGFBR2 TNFRSF13B TP53
